Paper: PMC4721639
Gene lists read by software from the paper's tables and supplementary files (Rummagene). Names were converted to human gene symbols, whatever the organism studied; row order is not kept.

Column: nihms736146.nxml--Gene
Caption: CpG sites (7,410 of the 7,601 associations were still significant after accounting for sex). **Table 2**  Top 30 methylation sites most strongly predicted by ageCSNK1DLOC221091LAG3FUT3MAP3K5RASSF6FLJ46365EMP2IPO8DDX19BNTSP2RXL1CYB561D1PRKG2ZNF366C20orf121NHLRC1GJD4FXNABHD14AMGC50721EPB49NFIXKIAA0141PHKG1IFI35CHFRBCAMPOLD4CDKN1C
Genes (27): CDKN1C, GJD4, POLD4, DELE1, NHLRC1, FUT3, PHKG1, P2RX6, PRKG2, IPO8, NFIX, ABHD14A, MAP3K5, RASSF6, FXN, ZNF366, BCAM, DMTN, TTPAL, CSNK1D, CHFR, IFI35, NTS, CYB561D1, LAG3, DDX19B, EMP2

Column: NIHMS736146-supplement-Supplementary_file.docx-0-Gene
Caption: (7.9%) sites that were significant predictors of age after Bonferroni correction with experiment-wise α=0.05. **Supplemental Table 1**
Genes (27): GJD4, CBX7, ABHD14A, EDARADD, NFIX, ZNF366, CYB561D1, TTPAL, POGLUT1, DMTN, RASSF6, HSD3B7, NHLRC1, P2RX6, CSNK1D, RASSF4, LAG3, MAP3K5, PHKG1, EMP2, CCIN, HTR2A, POLD4, FUT3, NTS, PRKG2, DDX19B
